Source: Rummagene, which extracts columns of genes from supplementary tables. Genes are given as human symbols even where the study used another organism, and not in the table's order.

Genes (15): PSMD1, RPS13, RPS15, RPS16, RPS17, RPS18, RPS19, RPS20, RPS21, RPS23, RPS24, RPS25, RPS26, RPS27, RPS5
Column: v1.xml-Table_4-Source_ID

Paper: PMC13655905
